Paper: PMC7199343 (part 1 of 2)
Source: Rummagene, which extracts columns of genes from supplementary tables. Genes are given as human symbols even where the study used another organism, and not in the table's order.

Column: 12915_2020_779_MOESM12_ESM.xlsx-S13_DEgenes_Pool3vsScrambled-Unnamed_0; 12915_2020_779_MOESM12_ESM.xlsx-S13_DEgenes_Pool3vsScrambled-ENSG
Caption: 3 (putative enhancer 3) and compared with cells expressing the scrambled sgRNA (Additional file **12**)  Additional file 12 : Table S13. Differentially expressed genes between HaCaT cells containing dCas9 P300 with scrambled guide or 9q31.2 Pool 3 guide in CRISPRa experiment. Table S14. GO term enrichments for DE genes in CRISPRa experiment. Table S15. STRING results for DE genes in CRISPRa experiments. Table S16. TF binding sites in DE genes (LISA result). Table S17. Annotated variants in LD with rs10979182 in 9q31.2
Genes (229): ABCE1 ABCG2 ABT1 ADAM19 ADAM8 AGO4 AGR2 AHNAK AHNAK2 AHSA1 ALDH1A1 ALG2 ALPG ANXA9 AOC1 AP1S3 APCDD1 ARF4 ARHGAP29 ARID5B ARTN ATP2B1 BAG2 BHLHE41 C9orf40 CACYBP CAPNS1 CAST CDK5R1 CDK7 CES2 CHAC1 CHCHD3 CHORDC1 CHRM3 CHST11 CLDN8 CLEC2B CLPTM1L CLU COX17 CRIP2 CSNK2A1 CUX1 CYCS CYP4F3 DAPK1 DAPK2 DCBLD2 DHRS3 DNAJA4 DNAJC19 DRAP1 DST ECH1 EED EEF1E1 EGR1 EHD2 EIF4E ELF3 EPB41L1 EPB41L4A EREG ERLIN1 EXOSC3 EYA3 F3 FAM120A FAM162A FBXO45 FOXN3 G3BP1 GALNT5 GALNT7 GAR1 GBP2 GFM1 GOLGB1 GPAT3 GRSF1 GSN H2AX H2AZ1 HCFC1 HDHD5 HERC5 HILPDA HNRNPH3 HS3ST1 HSPA1A HSPA1B HSPE1 IFI44 ISOC1 IVL KIAA1217 KIAA2013 KLF4 KLK10 KRT13 KRT15 KRT4 LAMC2 LGALS3 LRATD1 LRP10 LUZP2 MAD2L1 MAD2L1BP MAFG MAGOH MAP4K4 MATN2 MCM10 MCM2 MMP13 MPPED1 MPPED2 MRPL16 MSMO1 MTHFD2 MTUS2 MUC16 MXD4 MYH10 MYO18A NDUFC1 NFE2L3 NHSL3 NOP16 NSMAF NSUN2 NUDT15 NUDT3 ODC1 OLFM4 OPTN PALMD PBX1 PCLO PDCD4 PDLIM1 PFDN2 PGAM5 PHGDH PIK3IP1 PIM3 PINK1 PLA2G2A PLAUR PLXDC2 PMAIP1 POF1B POLR3G PPM1L PRNP PSMD9 PSMG1 PTPRZ1 RAB3D RASSF3 RCC1 RCC2 RFK RHOBTB3 RIPK4 RPL10 RPL12 RPL22L1 RPS27 RUVBL1 SACK1F SASH1 SCEL SCGB1A1 SCNN1A SEC61B SEL1L3 SEMA5A SEMA6D SERPINB2 SERPINE2 SIAH2 SLC12A2 SLC29A3 SLC35B2 SLC39A2 SLC43A3 SLC45A3 SLC7A11 SLC7A5 SPON2 SRPRA SRPRB SRSF1 SRSF7 STC2 STON1 STRAP SYNE2 TAP2 TARDBP TFDP1 TFPI2 TICAM1 TIMP2 TIPE1 TJP3 TMEM33 TMEM38B TNFRSF12A TNFRSF1A TNFSF10 TOMM22 TRAF7 TRIP13 TSEN15 TTC3 TUBG2 TWF2 UBE2T UGT8 UPP1 URB2 ZC3HAV1 ZNF488 ZNF618 ZNF704

Column: 12915_2020_779_MOESM12_ESM.xlsx-S13_DEgenes_Pool3vsScrambled-symbol
Genes (231): ABCE1 ABCG2 ABT1 ADAM19 ADAM8 AGO4 AGR2 AHNAK AHNAK2 AHSA1 ALDH1A1 ALG2 ALPG ANXA9 AOC1 AP1S3 APCDD1 ARF4 ARHGAP29 ARID5B ARTN ATP2B1 BAG2 BHLHE41 C9orf40 CACYBP CAPNS1 CAST CDK5R1 CDK7 CES2 CHAC1 CHCHD3 CHORDC1 CHRM3 CHST11 CLDN8 CLEC2B CLPTM1L CLU COX17 CRIP2 CSNK2A1 CUX1 CYCS CYP4F3 DAPK1 DAPK2 DCBLD2 DHRS3 DNAJA4 DNAJC19 DRAP1 DST ECH1 EED EEF1E1 EGR1 EHD2 EIF4E ELF3 EPB41L1 EPB41L4A EREG ERLIN1 EXOSC3 EYA3 F3 FAM120A FAM162A FBXO45 FOXN3 G3BP1 GALNT5 GALNT7 GAR1 GBP2 GFM1 GOLGB1 GPAT3 GRSF1 GSN H2AX H2AZ1 HCFC1 HDHD5 HERC5 HILPDA HNRNPH3 HS3ST1 HSPA1A HSPA1B HSPE1 IFI44 ISOC1 IVL KIAA1217 KIAA2013 KLF4 KLK10 KRT13 KRT15 KRT4 LAMC2 LGALS3 LRATD1 LRP10 LUZP2 MAD2L1 MAD2L1BP MAFG MAGOH MAP4K4 MATN2 MCM10 MCM2 MMP13 MPPED1 MPPED2 MRPL16 MSMO1 MT-ATP6 MT-ATP8 MTHFD2 MTUS2 MUC16 MXD4 MYH10 MYO18A NDUFC1 NFE2L3 NHSL3 NOP16 NSMAF NSUN2 NUDT15 NUDT3 ODC1 OLFM4 OPTN PALMD PBX1 PCLO PDCD4 PDLIM1 PFDN2 PGAM5 PHGDH PIK3IP1 PIM3 PINK1 PLA2G2A PLAUR PLXDC2 PMAIP1 POF1B POLR3G PPM1L PRNP PSMD9 PSMG1 PTPRZ1 RAB3D RASSF3 RCC1 RCC2 RFK RHOBTB3 RIPK4 RPL10 RPL12 RPL22L1 RPS27 RUVBL1 SACK1F SASH1 SCEL SCGB1A1 SCNN1A SEC61B SEL1L3 SEMA5A SEMA6D SERPINB2 SERPINE2 SIAH2 SLC12A2 SLC29A3 SLC35B2 SLC39A2 SLC43A3 SLC45A3 SLC7A11 SLC7A5 SPON2 SRPRA SRPRB SRSF1 SRSF7 STC2 STON1 STRAP SYNE2 TAP2 TARDBP TFDP1 TFPI2 TICAM1 TIMP2 TIPE1 TJP3 TMEM33 TMEM38B TNFRSF12A TNFRSF1A TNFSF10 TOMM22 TRAF7 TRIP13 TSEN15 TTC3 TUBG2 TWF2 UBE2T UGT8 UPP1 URB2 ZC3HAV1 ZNF488 ZNF618 ZNF704

Column: 12915_2020_779_MOESM12_ESM.xlsx-S16_LISA_result-Transcription_Factor
Genes (1276): ADNP ADNP2 AEBP2 AFF1 AFF4 AGO1 AGO2 AHCTF1 AHR ALKBH3 ALX4 APOBEC3B AR ARID1A ARID1B ARID2 ARID3A ARID3B ARNT ARNT2 ARRB1 ASCL1 ASCL2 ASH1L ASH2L ASXL1 ATF1 ATF2 ATF3 ATF4 ATF5 ATF6 ATF7 ATF7IP ATOH1 ATRX AUTS2 BACC1 BACH1 BACH2 BAHD1 BANF1 BANP BARHL1 BARX1 BARX2 BATF BATF3 BBX BCAT1 BCL11A BCL11B BCL3 BCL6 BCLAF1 BCOR BDP1 BHLHE40 BHLHE41 BMAL1 BMAL2 BMI1 BPTF BRCA1 BRD1 BRD2 BRD3 BRD4 BRD7 BRD9 BRF1 BRF2 BRPF3 BTAF1 BTF3 CALU CAMTA1 CAMTA2 CARM1 CASP8AP2 CASZ1 CAVIN1 CBFA2T2 CBFA2T3 CBFB CBX1 CBX2 CBX3 CBX4 CBX5 CBX6 CBX7 CBX8 CCND2 CCNT1 CCNT2 CCR5 CD34 CD59 CD74 CDC5L CDCA2 CDK12 CDK2 CDK6 CDK7 CDK8 CDK9 CDKN1B CDX1 CDX2 CEBPA CEBPB CEBPD CEBPE CEBPG CEBPZ CENPC CENPT CGGBP1 CHAMP1 CHAT CHD1 CHD2 CHD3 CHD4 CHD5 CHD7 CHD8 CHRM2 CIC CIITA CLOCK CNOT3 COIL COPS2 CREB1 CREB3 CREB3L1 CREB3L2 CREB3L4 CREBBP CREBL2 CREM CRY1 CSDE1 CSNK2A1 CTBP1 CTBP2 CTCF CTCFL CTNNB1 CTRL CUX1 DAXX DBP DCP1A DDIT3 DDX11 DDX20 DDX21 DDX5 DEAF1 DEK DICER1 DIDO1 DKK1 DLX1 DLX2 DLX4 DLX6 DMRT1 DMRT2 DNMT1 DNMT3A DNMT3B DOT1L DPF1 DPF2 DPPA2 DR1 DRAP1 DROSHA DUX4 DYRK1A E2F1 E2F2 E2F3 E2F4 E2F5 E2F6 E2F7 E2F8 EBF1 EBF3 EBNA1BP2 EED EGFR EGLN2 EGR1 EGR2 EGR3 EHF EHMT2 ELF1 ELF2 ELF3 ELF4 ELF5 ELK1 ELK3 ELK4 ELL ELL2 EMSY EMX1 EOMES EP400 EPAS1 EPC1 EPO EPOP ERCC2 ERCC3 ERCC6 ERF ERG ESCO2 ESR1 ESRRA ETS1 ETS2 ETV1 ETV4 ETV5 ETV6 ETV7 EVX1 EWSR1 EZH1 EZH2 F2RL1 FANCD2 FERD3L FEV FEZF1 FLI1 FOS FOSL1 FOSL2 FOXA1 FOXA2 FOXC1 FOXD2 FOXD3 FOXF1 FOXF2 FOXG1 FOXH1 FOXJ2 FOXK1 FOXK2 FOXM1 FOXO1 FOXO3 FOXO4 FOXP1 FOXP2 FOXP3 FOXQ1 FOXR2 FUS GABPA GAPDH GATA1 GATA2 GATA3 GATA4 GATA6 GATAD1 GATAD2B GCG GCSAM GFI1B GLI1 GLI2 GLI3 GLI4 GLIS1 GLIS2 GLIS3 GLYR1 GMEB1 GMEB2 GPS2 GREB1 GRHL1 GRHL2 GRHL3 GTF2A2 GTF2B GTF2E2 GTF2F1 GTF2I GTF3A GTF3C1 GTF3C2 GUCY1B1 GZF1 H1-5 H2AX H2AZ1 H3-3A H3-3B HAND1 HAP1 HBP1 HCFC1 HDAC1 HDAC2 HDAC3 HDAC4 HDAC6 HDAC8 HDGF HECTD1 HES1 HES2 HES4 HES5 HES7 HESX1 HEXIM1 HEY1 HEYL HHEX HIC1 HIC2 HIF1A HINFP HIRA HIVEP1 HIVEP3 HJURP HLF HLTF HMBOX1 HMG20A HMGA1 HMGN1 HMGN3 HNF1A HNF1B HNF4A HNF4G HNRNPL HNRNPLL HOXA1 HOXA10 HOXA11 HOXA13 HOXA2 HOXA4 HOXA5 HOXA6 HOXA7 HOXA9 HOXB1 HOXB13 HOXB2 HOXB4 HOXB5 HOXB6 HOXB7 HOXB8 HOXC11 HOXC13 HOXC6 HOXC8 HOXC9 HOXD1 HOXD11 HOXD13 HOXD4 HOXD9 HP1BP3 HSF1 HSF2 HSF4 ICE1 ICE2 ID1 ID2 ID3 ID4 IGF1R IKZF1 IKZF2 IKZF5 IL1B IL1RN ILK ING2 ING5 INO80 INSM2 INTS11 INTS3 IRAK1 IRAK4 IRF1 IRF2 IRF3 IRF4 IRF5 IRF8 IRF9 IRX2 IRX3 IRX5 ISL1 ISL2 JARID2 JAZF1 JDP2 JMJD1C JMJD6 JUN JUNB JUND KAT2A KAT2B KAT5 KAT7 KAT8 KCMF1 KDM1A KDM1B KDM2B KDM3A KDM4A KDM4B KDM4C KDM5A KDM5B KDM5C KDM6B KLF1 KLF10 KLF11 KLF12 KLF13 KLF15 KLF16 KLF17 KLF3 KLF4 KLF5 KLF6 KLF7 KLF8 KLF9 KMT2A KMT2B KMT2D L3MBTL2 L3MBTL4 LARP7 LCOR LDB1 LEF1 LEO1 LHX2 LHX3 LHX4 LHX5 LHX6 LIN9 LMNA LMNB1 LMO1 LMO2 LMTK3 LMX1B LOXL1 LRWD1 LYL1 MAF MAFB MAFF MAFG MAFK MAML3 MAP1LC3A MAP2K1 MAPK1 MAX MAZ MBD2 MBD3 MBD3L2 MBD4 MBOAT4 MBTD1 MCM3 MCM5 MCM7 MDM2 MECOM MECP2 MED1 MED12 MEF2A MEF2B MEF2C MEF2D MEIS1 MEIS2 MEIS3 MEN1 MEOX2 MIER1 MITF MIXL1 MLLT1 MLLT3 MNT MRE11 MSC MSX1 MSX2 MTA2 MTA3 MTF1 MXD1 MXD3 MXI1 MYB MYBL1 MYBL2 MYC MYCN MYF5 MYF6 MYH11 MYNN MYOD1 MYOG MZF1 NANOG NBN NCAPG NCAPG2 NCOA1 NCOA3 NCOR1 NCOR2 NELFA NELFE NEUROD1 NEUROD2 NEUROG2 NEUROG3 NFAT5 NFATC1 NFATC3 NFATC4 NFE2 NFE2L1 NFE2L2 NFE2L3 NFIA NFIB NFIC NFIL3 NFKB1 NFKB2 NFKBIA NFRKB NFYA NFYB NFYC NHLH1 NIPBL NKRF NKX2-1 NKX2-2 NKX2-3 NKX2-5 NKX2-8 NKX3-1 NKX6-1 NME2 NONO NOTCH1 NPAT NR0B2 NR1D1 NR1H2 NR1H3 NR1I2 NR2C2 NR2E3 NR2F1 NR2F2 NR2F6 NR3C1 NR3C2 NR4A1 NR4A2 NR5A2 NRF1 NSD2 NUP98 OGA OGT OLFM2 ORC1 ORC2 OSR2 OTX1 OTX2 OVOL2 OVOL3 PAF1 PALB2 PARP1 PATZ1 PAX2 PAX3 PAX5 PAX6 PAX8 PBX1 PBX2 PBX3 PCF11 PCGF1 PCGF2 PCGF5 PCGF6 PDX1 PGBD5 PGR PHF2 PHF20 PHF6 PHF8 PIAS1 PIAS4 PITX1 PITX3 PKNOX1 PLAG1 PLRG1 PMEL PML POLB POLR2B POLR2H POLR2M POLR3A POLR3D POLR3G POLR3GL POU2F1 POU2F2 POU3F2 POU5F1 PPARA PPARD PPARG PPARGC1A PRAME PRDM1 PRDM10 PRDM11 PRDM12 PRDM14 PRDM2 PRDM4 PRDM6 PRDM9 PRKDC PROX1 PRPF4 PSIP1 PSMA7 PTPN11 PTTG1 PYGO2 RAC3 RAD21 RAD51 RAG1 RAG2 RARA RARG RAX2 RB1 RBAK RBBP4 RBBP5 RBCK1 RBL1 RBL2 RBP2 RBPJ RCOR1 REL RELA RELB REPIN1 REST RFX1 RFX2 RFX5 RFX7 RING1 RLF RNF2 RORA RPA1 RPA2 RPE RUNX1 RUNX1T1 RUNX2 RUNX3 RUVBL1 RXRA RXRG RYBP SALL4 SAP30 SATB1 SCML2 SCRT1 SCRT2 SETD1A SETDB1 SETX SF1 SFMBT1 SFPQ SGF29 SIN3A SIRT3 SIRT6 SIX1 SIX2 SIX4 SIX5 SKI SLC22A2 SMAD1 SMAD2 SMAD3 SMAD4 SMAD5 SMARCA1 SMARCA2 SMARCA4 SMARCA5 SMARCB1 SMARCC1 SMARCC2 SMARCE1 SMC1A SMC3 SMC4 SMN1 SNAI1 SNAI2 SNAPC1 SNAPC2 SNAPC4 SNAPC5 SND1 SNRNP70 SON SOX10 SOX11 SOX13 SOX15 SOX2 SOX3 SOX4 SOX9 SP1 SP140 SP2 SP3 SP4 SP7 SPDEF SPI1 SPIB SPIN1 SRC SRCAP SREBF1 SREBF2 SRF SRPK1 SRPK2 SRSF3 SSRP1 SSU72 STAG1 STAG2 STAT1 STAT2 STAT3 STAT4 STAT5A STAT5B STAT6 SUMO1 SUMO2 SUPT20H SUPT5H SUZ12 SVIL TAF1 TAF15 TAF3 TAF7 TAL1 TARDBP TAT TBL1X TBL1XR1 TBP TBX21 TBX3 TBX5 TBXT TCF12 TCF21 TCF4 TCF7 TCF7L1 TCF7L2 TCFL5 TDRD3 TEAD1 TEAD2 TEAD4 TERF1 TERF2 TERT TET2 TET3 TFAM TFAP2A TFAP2C TFAP4 TFCP2 TFDP1 TFDP2 TFE3 TFEB TGIF1 TGIF2 THAP1 THAP11 THAP4 TIAM1 TLE3 TLX1 TOE1 TOP1 TOP2B TOX4 TP53 TP63 TP73 TRAF7 TRIM22 TRIM24 TRIM25 TRIM28 TRPS1 TRRAP TSC22D4 TSHZ1 TTF1 TTF2 UBE2I UBP1 UBTF UHRF2 USF1 USF2 USP49 USP7 VDR VEZF1 WDHD1 WDR5 WIZ WRNIP1 WT1 WWTR1 XBP1 XRCC4 XRN2 YAP1 YBX1 YBX3 YY1 ZBED1 ZBED4 ZBTB1 ZBTB10 ZBTB11 ZBTB12 ZBTB14 ZBTB16 ZBTB17 ZBTB18 ZBTB2 ZBTB26 ZBTB33 ZBTB39 ZBTB4 ZBTB40 ZBTB42 ZBTB48 ZBTB49 ZBTB6 ZBTB7A ZBTB7B ZBTB8A ZC3H11A ZC3H8 ZEB1 ZEB2 ZFAT ZFHX3 ZFP1 ZFP14 ZFP2 ZFP28 ZFP3 ZFP37 ZFP41 ZFP42 ZFP57 ZFP64 ZFP69 ZFP69B ZFP82 ZFP90 ZFX ZIC2 ZIK1 ZIM2 ZIM3 ZKSCAN1 ZKSCAN2 ZKSCAN3 ZKSCAN5 ZKSCAN8 ZMIZ1 ZMYM3 ZMYND11 ZMYND8 ZNF10 ZNF100 ZNF101 ZNF114 ZNF12 ZNF121 ZNF124 ZNF132 ZNF133 ZNF134 ZNF135 ZNF136 ZNF138 ZNF140 ZNF141 ZNF143 ZNF146 ZNF154 ZNF157 ZNF16 ZNF165 ZNF169 ZNF17 ZNF175 ZNF18 ZNF180 ZNF181 ZNF182 ZNF184 ZNF189 ZNF19 ZNF197 ZNF2 ZNF202 ZNF205 ZNF207 ZNF211 ZNF212 ZNF214 ZNF217 ZNF22 ZNF222 ZNF223 ZNF224 ZNF225 ZNF235 ZNF236 ZNF239 ZNF24 ZNF248 ZNF25 ZNF250 ZNF254 ZNF257 ZNF26 ZNF260 ZNF263 ZNF264 ZNF266 ZNF267 ZNF273 ZNF274 ZNF28 ZNF280A ZNF280D ZNF281 ZNF282 ZNF283 ZNF284 ZNF285 ZNF287 ZNF292 ZNF3 ZNF30 ZNF300 ZNF302 ZNF304 ZNF311 ZNF317 ZNF318 ZNF320 ZNF322 ZNF324 ZNF324B ZNF329 ZNF331 ZNF333 ZNF334 ZNF335 ZNF337 ZNF33A ZNF33B ZNF34 ZNF341 ZNF343 ZNF346 ZNF35 ZNF350 ZNF354A ZNF354B ZNF354C ZNF362 ZNF366 ZNF37A ZNF382 ZNF383 ZNF384 ZNF391 ZNF394 ZNF395 ZNF398 ZNF407 ZNF41 ZNF410 ZNF414 ZNF417 ZNF418 ZNF419 ZNF423 ZNF425 ZNF429 ZNF430 ZNF431 ZNF432 ZNF433 ZNF436 ZNF438 ZNF439 ZNF44 ZNF440 ZNF441 ZNF442 ZNF445 ZNF449 ZNF45 ZNF454 ZNF460 ZNF467 ZNF468 ZNF479 ZNF48 ZNF480 ZNF483 ZNF484 ZNF485 ZNF486 ZNF488 ZNF490 ZNF492 ZNF496 ZNF501 ZNF502 ZNF506 ZNF512 ZNF513 ZNF516 ZNF518A ZNF519 ZNF525 ZNF527 ZNF528 ZNF529 ZNF530 ZNF534 ZNF540 ZNF543 ZNF547 ZNF548 ZNF549 ZNF550 ZNF552 ZNF554 ZNF555 ZNF557 ZNF558 ZNF561 ZNF562 ZNF563 ZNF564 ZNF565 ZNF566 ZNF567 ZNF570 ZNF571 ZNF573 ZNF574 ZNF580 ZNF581 ZNF582 ZNF584 ZNF585A ZNF585B ZNF586 ZNF587 ZNF589 ZNF592 ZNF595 ZNF596 ZNF597 ZNF600 ZNF605 ZNF610 ZNF611 ZNF613 ZNF614 ZNF615 ZNF616 ZNF618 ZNF619 ZNF620 ZNF623 ZNF626 ZNF627 ZNF639 ZNF641 ZNF644 ZNF649 ZNF654 ZNF662 ZNF664 ZNF667 ZNF669 ZNF671 ZNF674 ZNF675 ZNF680 ZNF681 ZNF682 ZNF684 ZNF687 ZNF69 ZNF692 ZNF695 ZNF697 ZNF7 ZNF701 ZNF705G ZNF706 ZNF707 ZNF708 ZNF71 ZNF711 ZNF714 ZNF716 ZNF730 ZNF736 ZNF737 ZNF74 ZNF740 ZNF749 ZNF750 ZNF75A ZNF75D ZNF76 ZNF764 ZNF765 ZNF766 ZNF768 ZNF770 ZNF774 ZNF776 ZNF777 ZNF778 ZNF780A ZNF782 ZNF783 ZNF784 ZNF785 ZNF786 ZNF789 ZNF790 ZNF791 ZNF792 ZNF793 ZNF799 ZNF8 ZNF800 ZNF805 ZNF808 ZNF81 ZNF816 ZNF823 ZNF83 ZNF837 ZNF84 ZNF846 ZNF85 ZNF860 ZNF875 ZNF879 ZNF880 ZNF891 ZNF90 ZNF92 ZNF93 ZSCAN16 ZSCAN2 ZSCAN20 ZSCAN22 ZSCAN23 ZSCAN29 ZSCAN31 ZSCAN5A ZSCAN5B ZXDB ZXDC ZZZ3

Column: 12915_2020_779_MOESM1_ESM.xlsx-S1_Ps_capture_SNPs-Gene_s
Caption: immune-mediated diseases including psoriasis SNPs from multiple GWAS (see the “Methods” and Additional file **1**)  Additional file 1 : Table S1. Psoriasis SNPs included in the capture design. Table S2. CHi-C library metrics
Genes (54): AIM2 AP5B1 B3GNT2 C1orf141 CARD14 CASR CDKAL1 COG6 CSMD1 ELMO1 ERAP1 ETS1 GJB2 GPR160 IFIH1 IFNGR2 IFNLR1 IKZF3 IL12B IL1R1 IL33R ITPRID1 KLF4 LCE3D LNPEP LRRC7 MTHFR NFKB1 NFKBIA NFKBIZ NOS2 NPPA PLCL2 PTTG1 RIGI RNF114 RUNX1 RUNX3 SERPINB8 SON SYNE2 TAGAP TMC6 TNFAIP3 TNIP1 TP63 TRAF3IP2 TYK2 ZC3H12C ZFYVE16 ZMIZ1 ZNF143 ZNF683 ZNF816

Column: 12915_2020_779_MOESM7_ESM.xlsx-S8_genes_intersecting_baits-Gene_intersecting_HindIII_bait; 12915_2020_779_MOESM7_ESM.xlsx-S8_genes_intersecting_baits-Ensembl_gene_ID
Caption: be more biologically relevant than those not expressed, so we performed RNA-seq (Additional file **7**)  Additional file 7 : Table S7. RNA-seq data: all normalised counts across the three cell lines. Table S8. Lists of expressed genes intersecting psoriasis bait fragments. Table S9. Enrichment of TFBSs among psoriasis GWAS SNPs interacting with promoters of active genes, using SNP2TFBS tool. Table S10. Differentially expressed genes between unstimulated and stimulated (IFNg) HaCaT cells. Table S11. GO term enrichments for DE genes in stimulation experiment. Table S12. DE genes interacting with psoriasis baits in unstimulated and stimulated HaCaT cells
Genes (158): AIM2 ANKRD52 ANXA6 AP5B1 APOF BAD C1orf141 C1orf167 CAMK2G CARD14 CASR CATSPERZ CAVIN1 CCDC88B CD27 CD52 CDC37 CDKAL1 CLCN6 CNPY2 COG6 COQ10A CRYBG2 CRYZL1 CS CSMD1 CTF1 DNAJC28 DNAJC4 DNM2 DONSON ELMO1 ERAP1 ERAP2 ESR2 ESRRA ETS1 EXOC2 FAM151B FAP FBXL19 FDX2 FKBP2 GART GJB2 GPR137 GPR160 GRB7 GSDMB HSD3B7 ICAM5 IFIH1 IFNGR2 IKZF3 IL12B IL13 IL18R1 IL1R1 IL23R IL33R ILF3 ITPRID1 ITSN1 KCNK4 KPLCE KPRP LCE1F LCE2A LCE2B LCE2C LCE2D LCE3A LCE3B LCE3C LCE3D LCE3E LCE4A LNPEP LRRC3C MRPL51 MTHFR NABP2 NCAPD2 NDUFB6 NFKB1 NOS2 NPPA NUDT22 ORAI3 ORMDL3 OVOL1 PAN2 PDE4A PHC3 PLAU PLCB3 PLCL2 POLI PPP1R14B PPP1R17 PRDX5 PRM2 PRM3 PRSS53 PUS10 QTRT1 RAVER1 REL RIGI RIMBP3C RMI2 RNF114 RNF145 RUNX1 RUNX3 SERPINB8 SETD1A SGSH SLC35D1 SLC39A5 SLC9A8 SOCS1 SON SPATA2 STAT2 STX1B STX4 SYNE2 TAPBPL TMC6 TMC8 TMEM50B TNFAIP3 TNIP1 TNP2 TOPORS TP63 TRAF3IP2 TRMT112 TYK2 TZMP1 UBE2L3 UBXN11 VAMP1 VEGFB VKORC1 YDJC ZC3H12C ZFYVE16 ZGLP1 ZMIZ1 ZNF143 ZNF646 ZNF668 ZNF683 ZNF816 ZNF816-ZNF321P ZPBP2

Column: 12915_2020_779_MOESM7_ESM.xlsx-S9_SNP2TFBS_result-TF_Name
Genes (113): ARID3A BRCA1 CDX2 CEBPA CEBPB CREB1 CTCF DUX4 E2F1 E2F3 E2F4 E2F6 EBF1 EGR1 EGR2 EHF ELF1 ELF5 ELK1 ELK4 ESR1 ESR2 ESRRA FEV FLI1 FOS FOSL1 FOSL2 FOXA1 FOXC1 FOXD1 FOXF2 FOXH1 FOXI1 FOXL1 FOXO3 FOXP1 FOXP2 GABPA GATA2 GATA3 HINFP HLF HNF1A HNF1B HNF4A HNF4G HOXA5 HSF1 INSM1 IRF1 JUN JUNB JUND KLF5 MAFF MAFK MAX MEF2A MEF2C NFATC2 NFIC NFIL3 NFKB1 NFYA NFYB NHLH1 NKX3-1 NR2C2 NR2F1 NR3C1 NR4A2 NRF1 PAX5 PBX1 PLAG1 POU2F2 PPARG PRDM1 REL RELA REST RFX2 RFX5 RUNX1 RUNX2 SOX10 SOX9 SP1 SP2 SPIB SREBF1 SREBF2 SRF SRY STAT1 STAT3 TBP TBXT TCF7L2 TEAD1 TFAP2A TFAP2C THAP1 TP53 TP63 USF1 USF2 YY1 ZBTB33 ZEB1 ZNF263 ZNF354C

Column: 12915_2020_779_MOESM7_ESM.xlsx-S10_DE_genes_HaCaT_stim-symbol
Genes (509): ABCC5 ACKR4 ACP2 ACSS1 ADAR ADGRA3 ADGRE5 ADGRF4 AFF1 AGAP1 AGPAT5 AIM2 AKR1C2 ALCAM ALPK1 ANXA7 APOBEC3F APOL1 APOL2 APOL3 APOL4 APOL6 ARF3 ARFGAP3 ARL14 ARL4D ASPHD2 ATF3 ATP10D ATP1B3 ATP2B4 B2M BACH1 BAK1 BATF2 BAZ1A BBX BCAP29 BCAR3 BCL2L14 BCL6 BMAL2 BMP4 BNC1 BNIP3 BRI3BP BST2 BTN2A2 BTN3A1 BTN3A2 BTN3A3 C1R C1S C1orf226 C6orf62 CA13 CALCOCO2 CARD16 CASP1 CASP10 CASP4 CASP7 CASP8 CBR3 CCDC125 CCL2 CCL22 CCNL1 CD274 CD40 CD47 CD74 CDA CDCP1 CDK6 CEACAM5 CEACAM6 CEBPD CFB CFH CIITA CIRSR CKAP4 CLEC2B CLIC5 CLIP1 CMPK2 CNDP2 COL4A1 CPNE8 CREG2 CSF1 CTSC CTSO CTSS CXCL1 CXCL10 CXCL11 CXCL9 CYLD CYTH3 DAAM1 DAB2IP DAPP1 DDX23 DDX60 DDX60L DENND2B DEPP1 DHX58 DKK1 DNAJA1 DNAJA2 DNPEP DPYD DPYSL2 DRAM1 DST DTX3L DYNLT1 DYRK4 ECPAS EDNRA EFNB2 EIF2AK2 EIF2S2 ELL2 EMP1 ENC1 ENO1 EPHB3 EPSTI1 ERAP1 ERAP2 ERI1 ETS1 ETS2 ETV6 ETV7 F2RL1 FAM110C FAM111A FAS FASTKD1 FBXO7 FGD6 FGFBP1 FLNB FMNL2 GABARAPL1 GABRE GALNT5 GBP1 GBP2 GBP3 GBP4 GBP5 GBP6 GBP7 GCLM GPAT3 GPD2 GPRC5C GRAMD2B GSAP GSDMB GSDMC GSTK1 GUCD1 H4C3 HAPLN3 HAS3 HCAR2 HDAC9 HELZ2 HIBCH HIF1A HK1 HLA-A HLA-B HLA-C HLA-DMA HLA-DMB HLA-DPA1 HLA-DPB1 HLA-DQB1 HLA-DRA HLA-DRB1 HLA-E HLA-F HMGCS1 HOXC13 HSD17B2 ICAM1 IDH1 IDO1 IFI16 IFI27 IFI35 IFI44 IFI44L IFI6 IFIH1 IFIT1 IFIT2 IFIT3 IFIT5 IFITM3 IFT38 IFT57 IL15RA IL18BP IL6ST IL7R INPP1 INPP5A IRF1 IRF2 IRF7 ISG15 ISG20 ITGA6 ITGB8 ITPR2 IVL JAK2 JDP2 JUN KARS1 KATNBL1 KDM3A KDSR KIAA0040 KIF2A KITLG KLF4 KLF6 KLF7 KLK7 KRT17 LACTB LAMP3 LAP3 LDHA LGALS3BP LGALSL LGMN LHFPL2 LIPA LMO7 LRATD1 LYN LYPD3 LYPD5 LYRM7 MAP2 MAP3K8 MAP7D3 MAPKAP1 MARCKSL1 MAX MCL1 MCTP2 MCUB MEIS2 MET MID1IP1 MITD1 MLKL MMP13 MOB3B MORC3 MOV10 MPHOSPH6 MPPED2 MPZL2 MR1 MSN MSRB1 MT2A MTUS2 MUC1 MX1 MX2 MXRA5 MYCBP2 MYO6 NAMPT NBN NEK7 NFE2L2 NFIX NKX3-1 NLRC5 NMI NOD1 NRG1 NT5C3A NUAK2 NUB1 NUDCD1 OAS1 OAS2 OAS3 OASL ODC1 OGFR OPN3 OPTN OTUD4 OXTR PAPPA PARD3 PARP12 PARP14 PARP8 PARP9 PATL1 PCDH7 PCGF5 PCSK9 PCYT1A PDCD1LG2 PDP1 PDZD8 PEG10 PFKFB3 PHF11 PKP4 PLAAT2 PLAAT4 PLEKHA4 PLPP2 PLSCR1 PLSCR4 PMAIP1 PML POMP PPA1 PPFIBP2 PPP1R12A PPP3CA PSMA2 PSMA4 PSMA5 PSMB8 PSMB9 PSME1 PSME2 PTHLH PTPN12 PTPRB RAB27A RAB27B RAB31 RAB4A RALA RALB RAPH1 RARS1 RASSF6 RBCK1 RBM17 RBMXL1 RCN2 REEP5 RFX5 RHBDF2 RIGI RIPK2 RNF114 RNF115 RNF149 RNF152 RNF19B RNF213 RPS6KA5 RSAD2 RTKN2 RTP4 S100A2 SACK1A SAMD9 SAMD9L SAMHD1 SAT1 SBNO1 SBNO2 SCML1 SCN9A SCRN1 SECTM1 SEMA5A SEPHS2 SERPINB1 SERPINB2 SERPINE1 SERPING1 SERTAD4 SHFL SHISA5 SIK3 SIX1 SLC12A2 SLC12A7 SLC15A3 SLC25A28 SLC29A3 SLC2A12 SLC30A7 SLFN11 SLFN12 SLFN5 SMCHD1 SMG1 SNTB2 SNX6 SOAT1 SOCS1 SOCS3 SOD2 SP100 SP110 SP140L SPART SPRR2A SPTBN1 SPTLC3 STARD5 STAT1 STAT2 STAT3 STEAP4 STING1 STOM SUSD4 SUSD6 SYNE2 SYTL4 TACC1 TAOK3 TAP1 TAP2 TAPBP TARS3 TASOR2 TBC1D1 TENT4B TEX29 TIA1 TLCD2 TLR3 TM4SF1 TMEM168 TMPRSS3 TMX1 TNFAIP1 TNFAIP8 TNFRSF11B TNFRSF14 TNFRSF1B TNFSF10 TOP1 TRIB2 TRIM14 TRIM21 TRIM22 TRIM26 TRIM5 TRIM56 TRIM69 TSC22D3 TTC3 TYMP UACA UBA6 UBD UBE2L6 UBR2 UGDH UHMK1 UNG URI1 USO1 USP15 USP18 USP42 UXS1 VCPIP1 VMP1 VPS13C VSIG10 VSNL1 WARS1 WASHC4 WDR25 WNT10A XAF1 XDH XPR1 XRN1 ZC3H7B ZC3HAV1 ZMAT3 ZMYND11 ZNF114 ZNF267 ZNF704 ZNFX1
